Paper: PMC8177251
Source: Rummagene, which extracts columns of genes from supplementary tables. Genes are given as human symbols even where the study used another organism, and not in the table's order.

Column: 10194_2021_Article_1268.nxml--Variable
Caption: and COVID-19 severity, only IL-10 remained statistically significant (3.3 vs. 2.2 ng/dL, p = 0.0**4**)  Comparison of cytokines and interleukins by ANCOVA test, adjusting for age sex, baseline disability and COVID-19 severityBDNFEGFEotaxinFGF2GMCSFGROaHGFIFNaIFNgIL1aIL1bIL10IL12p70IL13IL15IL17aIL18IL1RAIL2IL21IL22IL23IL27IL31IL4IL5IL6IL7IL8IL9IP1bIP10LIFMCP1MIP1aNGFbPDGFBBPIGF1RANTESSCFSDF1aTNFaTNFbVEGFAVEGFD
Genes (27): BDNF, CCL2, CCL5, CSF2, CXCL1, CXCL8, EGF, FGF2, HGF, IL10, IL13, IL15, IL18, IL2, IL21, IL22, IL27, IL31, IL4, IL5, IL6, IL7, IL9, KITLG, LIF, VEGFA, VEGFD

Column: 10194_2021_1268_MOESM1_ESM.docx-1-IL1a
Caption: We studied several demographic and clinical variables [2, 4–7] (**supplementary materials**)  Additional file 1. Severity of COVID-19 disease according to the American Thoracic Society guidelines for community-acquired pneumonia
Genes (5): CXCL8, IL13, IL21, IL31, IL4
